Paper: PMC12721125 (part 30 of 164)
Source: Rummagene, which extracts columns of genes from supplementary tables. Genes are given as human symbols even where the study used another organism, and not in the table's order.

Column: peerj-13-20467-s006.xlsx-c5_go_v2023_2_Hs_symbols-Unnamed_78
Genes (1751): CD47, ATP6V1C1, LMNA, CACNA1D, EPHX1, RAC3, ARL10, PYDC5, SOX30, NDUFV3, C10orf90, TUBG1, CCL13, GNG2, CCT2, G3BP2, CTR9, RHOA, TWIST1, SPEF1, PLA2G4A, FGFR1, SCYL1, SLC18B1, CENPV, HRAS, NUP98, MLH1, BLOC1S2, USP21, LEF1, DBN1, ITPKC, DGKQ, CACNA1C, HNRNPU, CXCL12, CD248, ENG, IFNAR2, CFAP90, KRAS, NPM1, AOPEP, IGSF10, HYAL2, RTN4R, DNAJA1, ERO1B, CXCL8, ANP32B, LILRB2, PABIR1, IBSP, CHMP7, CACTIN, AIRIM, GGNBP2, DGKZ, METTL17, NPRL3, NECTIN2, FBLN5, TAF15, GPBAR1, SPP1, COQ9, MYL12B, CDKN1A, ANXA9, CCND2, TAF6L, UFL1, NCK1, MAP1LC3B, LTK, ALOX15, GPC3, PML, SETD2, ANK3, PRKD2, SLC7A1, TFRC, DEDD, SIX1, TRMT2A, SPRY2, BACH1, IRS4, WDR76, H3C12, B3GAT1, SHANK1, TAFA2, TRMT112, PRICKLE1, TSPO, CEP85, SOS1, PTX3, PLAAT1, IZUMO1R, TOP2B, FLCN, TTBK1, NEU3, SLC28A1, KL, NTRK1, COL5A1, ARHGEF7, TGFBR2, EFCAB9, FOXRED2, GBA1, CACNG3, UBE3A, GPAT3, C1S, ITGAM, PDYN, NSMCE3, KCNK13, NR0B2, CA5A, G0S2, OPN1LW, UPF1, COLEC10, PARP10, EDN3, MECP2, RARG, KAT2A, GBP2, DVL2, IL13, DUOX1, DDX54, TRPC1, DEPTOR, CDC42EP4, LTA, AP5Z1, CRYBB2, NLRP3, BROX, NXT1, DBH, RXFP2, ARHGEF19, FADD, DEFB103A, GCAT, MVK, FRAT1, CYP21A2, DEFB124, VAMP2, C17orf75, OR1B1, APLNR, CASP8AP2, CLCN5, PIK3R1, CLIC2, RNASET2, NR2E1, MFHAS1, NOG, SDHAF3, SEC23A, SYVN1, EIF2AK4, LATS1, ASGR2, NOP10, GCGR, THOP1, WNT2B, ARPC3, CPNE3, CAPNS1, NKAP, PDCL3, INHBA, BCAP31, GLRB, ING1, ZC3H8, ENDOV, QRSL1, CPT1A, FLNA, CUL7, CHST11, CITED1, ANKS1A, SIX2, EIF2S1, KCNK1, PLAC8, VPS36, CTSL, PLA2G2D, AXL, RNASE7, STAMBPL1, KANK2, KLHL3, PDGFRB, FN1, NOS2, BSN, CPEB3, CLCA1, LTN1, TBL2, DDIT4, GJA5, PGAP4, ANXA3, MAP1B, RAB9A, THRA, PLOD1, AK2, OR13C4, WDR5, MYBBP1A, CHMP4A, FOXP1, BLOC1S6, CCNG2, BOK, TNFSF4, ATP6V1D, AVPR1A, CDCA3, HSP90AB1, HIVEP1, RRP15, CALML6, ENPP3, PARK7, FIS1, TNIP1, HTR2A, BTC, SLC10A4, CYP1A2, ARHGEF5, MYLK3, NOD2, NR4A3, DOCK2, CRAMP1, SCAF8, PDGFB, HECTD1, HDAC10, TNF, CYCS, MGAT4A, TOX, L3MBTL3, CACNG8, SLC1A7, DLG1, JAM2, CHRNA6, PPEF2, RRAGD, PLA2G2E, NDUFB10, CGA, NLRC3, PGRMC1, LPAR1, DAZL, H3Y1, PRLH, SMARCD2, PPP4C, DLX1, PLCG2, SCN4B, CTLA4, SUCLA2, NAT8, ISG15, SYT8, ARCN1, TUBA1A, APH1A, CALCR, ARHGAP4, HPS4, MAGI2, ATP6V0A1, FPR2, TTPA, FOLR3, SCRIB, CCL21, ANGPT2, STON1, OGG1, MED26, ROBO1, CLIP1, OSBPL11, ARRB2, ARHGAP25, PF4, SPATA33, MUS81, NSD2, CCR4, RPS10, ATP6V1C2, ARHGEF15, EGR2, GPR137, RAD51B, DPY19L2, BMERB1, HLA-F, CEBPG, GATA5, JAM3, RNF207, SNAP29, GSS, FFAR1, MYO1A, NR4A1, PHACTR4, FOXN4, MESP2, BAIAP3, CCL20, RORA, ZBTB7A, LPIN2, IGFBP2, EZH2, EPHB2, IL6ST, PPARG, SYT2, RBM42, GNAI2, SRR, STX2, ID4, CFAP74, RNF8, CISH, RYBP, WDR1, LMO4, BMP6, AVIL, CX3CL1, SCO2, IL1B, HPCA, FCGR3A, CDK11A, OTUD1, SSU72L2, LGALS9, KAT7, C3AR1, ISL1, CPNE6, HAO2, LRPAP1, PPP2R5D, SYCE3, ARHGAP33, DKKL1, CD9, CACNA1S, NSG1, FYN, FNIP1, AKR1C2, PNLIP, HCRT, MAD2L2, MAP6D1, PPP1R2, DLX6, APOA2, PDHB, CSDE1, F7, NF1, OAS1, LBX1, AKT2, RACK1, WNT5A, HIP1, TMED9, HYAL4, GRIN1, PIGQ, SLC9A1, ITGB1, PRRT1, DIAPH1, CLCN1, STC2, RFFL, ATP2B4, PDCD6, SEMA3G, BCAR3, HEXB, RASSF2, HIC1, SFN, PTPN6, DAZAP2, CTDSP2, AP2M1, RHOQ, APH1B, BAG6, FZD5, WNT3A, CTNNA1, KIF23, CEMIP, CADM3, IFNA2, PTPN2, SLC43A1, TLR9, COTL1, CHMP2B, GPR20, HRH3, GOT1, CAPZB, BCAR1, IGF1, EGR3, ACSL1, XRCC5, C9orf72, HFE, RPP25, EFNA1, PI4KA, PSEN1, LIPA, HGS, CCRL2, IL17A, SUN1, YIF1A, LARP4B, ATP1A4, PRKCE, WDR54, DRD1, FCHO2, DMD, PRDM12, DLD, SOX18, CHMP3, TMIGD3, HMGCS2, BBS1, JAGN1, DMTN, RAB38, NME6, OSTM1, DSCAM, PIWIL2, ATP5MF, PARP3, ARID4B, CSF2, NINJ1, LAMP3, SERPINE2, PIEZO1, YARS1, CNR1, RIPPLY2, FBXW11, GHRL, GPS2, APIP, HOXD9, IL27, ANO1, PF4V1, CARD14, HSD17B14, MYOG, CHRM3, ST18, NKD1, GOLGA7, CXCL5, SPRR2G, DAB1, NODAL, BAG2, NOP56, ROCK2, ALDH5A1, USP17L2, CHRNA10, SMAD2, TLR6, TREM2, NDST4, RECQL, VASH1, XBP1, PRMT1, HUWE1, SAA1, CAVIN3, PLK3, NCAPD2, LGMN, VPS37B, CASP3, METTL4, OR5M8, MRE11, DCTN4, MBD3, TLK2, AMIGO1, PBRM1, KCNAB3, KNDC1, CCNY, UNC13C, IFNA7, CCAR2, PDCD2, TRMT13, CAPRIN1, VPS35L, SPTBN4, FCER2, ARID5A, SNCA, PTGS2, SLC22A11, HYAL1, GHRHR, GRIN3A, NEK2, POSTN, SLC2A5, TICAM2, CHD3, NR1H2, NELFCD, KDR, SHTN1, MAP3K7, AJUBA, CCR2, SUZ12, SF3A2, EDN1, ATF5, CCDC88A, DQX1, CARD8, FOXJ1, CTSS, TRH, COX11, AP3B1, EPHA2, RAD23A, SLC7A7, NAA15, OPA1, JUNB, C4B, CLDN7, PER1, MAPK8IP2, SLC6A14, SH3PXD2B, VEGFA, SLC4A4, OXTR, DUSP19, TGFBR3, USP17L15, CABYR, DMRTA2, HIPK2, BCOR, FBXL17, ATP7B, SYK, HRH1, INSR, OASL, RAB11FIP4, SMAD3, WNT7B, CNTN5, TFPT, BLM, RNF138, CYP8B1, SLC26A11, ATP5MG, CNIH4, ATAD3C, CENPH, EIF3C, PPP3CA, PACC1, HIF1A, NCF1, KCNC2, C1QL2, PARN, PDE9A, TRAPPC6A, HNRNPD, PIGH, EIF2S2, RBX1, NUDT4B, CPAP, SFRP1, LCK, SLAIN2, SERP1, NHLRC3, STK3, IFI6, LAPTM4A, CTIF, OOEP, EBI3, CDK1, HMGA2, PAX8, DCAF4L2, FOXG1, BMP2, IL36B, FBXO2, CSRP1, HYKK, CACNB4, HSD17B4, CHRAC1, MEAF6, CUZD1, CEP164, SLC40A1, RBBP8, IKBKE, NDUFS6, SALL1, CACNG1, KIAA0586, GYPA, GLYATL1, CEBPA, EME2, GABRR3, CNN2, RCVRN, GALC, CSF2RB, CFAP69, LAMP5, EPB41L5, GNAS, DIS3L2, SLC12A3, EMX2, HAO1, F2R, HSPA1B, CAMKMT, NUP107, INPPL1, GNA11, LDLRAD4, AP2B1, SAP18, VDAC2, GPX4, NFATC2, SGMS1, ENDOG, HTATIP2, ATP5F1E, KRTAP4-12, MFF, RPL22, DNAJC5, EXOSC1, SARM1, P2RY6, CRHR2, CYP2S1, GPC4, FEZ1, H3C10, WNT1, SIRT2, CSNK2A2, NEURL1, NPM3, PAX6, RAD51C, DACH1, CHN1, MAPK8, BLNK, FEZF1, PRDX1, CTDP1, RBBP7, PRODH2, DNM2, SHH, CACUL1, CDC25B, AKR1A1, NDFIP1, XIRP1, SLIT2, IL10, TNFSF11, CELF4, BBS2, CXADR, HSPD1, SAMD4A, SEC61A2, TRIOBP, SORBS1, CD40, GMPS, OGT, NUCKS1, MAP2, FASLG, DRC3, MME, CCR5, EXO1, FBH1, JADE1, LST1, GHITM, OTX1, H3-3B, SLC11A2, NUP54, EXOSC7, GNL2, RPL11, UROD, CRHR1, IL22RA2, TRIM15, ITSN1, COL11A2, MYLK2, IRAG2, BATF, PIGT, SLC30A1, PDCD5, XRCC3, KCNJ5, GOLPH3, MMRN1, ACSS1, NDUFB8, EFL1, ARHGEF28, SST, IRS1, PNOC, SPPL2B, GTSE1, GTF2H1, CBLL1, IGFBP4, SHOC2, SEC22B, BIRC2, VIL1, PLA2G1B, DAPL1, FAP, CASP8, SMARCD3, GRB2, NAGPA, ORAI2, TBC1D10C, CORO2B, SIRT6, BMPR2, ECT2L, CXCL10, BCR, BCL2, CRK, LEMD2, CD180, SLC39A6, RPL26, PSMD10, CD8B, DDX3X, KAT2B, LUM, TRAF3IP2, CLTA, PHOSPHO1, ITGB2, MCTP1, FDX1, PDK3, SLAMF1, CYP7A1, STX18, COG1, PTK2, BORCS7, PSME1, HBS1L, TGFBR1, EGR1, SGPL1, XCL1, PLS1, CST2, NTN4, MNX1, NDUFB9, DEGS1, SUB1, CASP1, EVL, TARDBP, USH1G, ARHGEF10L, TIFAB, ANAPC5, TTN, P2RX7, IFNG, CAD, CELA1, IRAK1, PIAS1, PATJ, CWC27, RANGAP1, COL1A1, CLCN2, KCTD19, FBF1, GM2A, MTRFR, ADPGK, EXOC6, ESPNL, ATXN3, SAT2, GNG11, ATL1, CAMK2A, HLA-E, KCNMB3, DRD2, CHURC1, TP63, PMAIP1, TP53BP1, CREB3, CD226, GDF2, NPC1L1, JPH4, CD300A, HDAC3, HTRA4, S100A7, IFRD1, CAVIN2, CRTAM, TBX21, ITGA4, CFLAR, PPARA, DGKA, TET1, SH2B2, CHST3, SREBF1, CASTOR1, BNC2, HP, SNRPB2, WNK2, BAZ2A, MESP1, RHPN2, RRP36, CRBN, CSNK1E, FUT7, IFT122, TNKS, APPL2, CAV3, MYO1C, MYH15, FGF10, LAT, VDR, MSH2, TAF8, TGFB1, MARK4, BTN3A2, DAO, HOXA11, GPLD1, NSD1, TPX2, BRCA1, CRABP2, KLRD1, OPN4, EVI5L, COPS3, TMEM41B, CD55, HAUS1, PDE4B, EDNRA, JAG1, PDE3B, PLCB4, STXBP1, PTPRC, CSF3, RAB40A, CLDN6, HSP90AA1, RRM2B, DIS3, DAGLA, MTA1, FOXF1, OR10Q1, MAP2K4, AXIN1, NKX3-1, BUD23, SP100, TP53, CARMIL1, KRT75, CCL26, RUNX1, RELA, PTCD3, KIF14, CLIP4, FFAR3, ATP5F1C, ATP5F1B, IL27RA, KCNA6, RIPK3, OMD, SNRPC, COL5A3, GET3, SLC35D1, BNIP3, DHRS7C, KMT2C, NLRP1, FBXW7, CDH13, CD3D, TSG101, CDK16, DCLK1, SREBF2, AGPS, ROBO2, THY1, BAP1, SEMA6B, CEP120, DNAJC17, CD46, BTNL8, THBS4, FSIP2, PINK1, PIK3C2A, PDCD4, GCNT4, MAP3K5, SLC1A5, PSD4, CHAF1B, KIF17, SLC7A10, INO80E, CAMK2B, CACNA2D3, TYW5, KCNE1, SGCD, H4C9, MACF1, SPHK2, HGF, CRP, NF2, FMR1, RHOC, EPO, OSTF1, SLC17A4, NFATC4, PRKCB, SLC6A6, ACSM1, EPS15, BAG4, ATG3, GSTM1, IFNK, MAPKAP1, OPRL1, SAP30, MYF5, JAK2, ACSM5, MCCC1, LSS, REST, MAPKAPK5, ZDHHC7, TBC1D21, JPH3, INHBB, BPY2B, HLA-G, ZDHHC15, VEGFC, SPMIP6, MTM1, KRT1, NLGN3, OSR1, CHST12, SHB, LEP, RIPK1, FABP7, OR10H4, RAB27A, NKX2-2, CD22, LMAN1, CD63, NES, CYLD, CERCAM, GRM5, FGF13, TRIM46, MICA, MKKS, RAB3GAP2, HEXA, PRKD1, ATF2, CNOT2, AQP3, TAL1, FASTKD3, SPG7, CHID1, GRID2, MAEA, THBS1, MBP, ATF6B, ROCK1, SEMA4A, BARHL2, CCNT1, HSPA5, CD86, RAB5B, MON2, WNT11, B2M, AXIN2, CRLF3, CATSPER2, CDK4, CALM3, ATE1, MTMR3, JAML, SLC23A2, APOA4, ELAVL1, NDUFS7, CHRNB1, SNRPF, PARP1, DAB2IP, CDC42, ZNF350, LHX2, CDC34, MAP4K4, ARL1, CABCOCO1, NAXE, SEMA3A, PAN2, CDKN2A, CYP2J2, SLX1A, TTC21B, EXOC5, ELAPOR1, SLC35B2, ATP1A3, RDX, SV2C, PTPRS, CDH4, VSNL1, CTSH, ARAP1, ARHGAP12, CLNS1A, SLC44A4, CASP6, IL36G, PRKCH, FAF1, TRIM56, KDM5B, MBL2, DNAJA3, GALNTL5, IL2, ANAPC7, KRT79, USH1C, MTBP, AREG, HSPA1A, MAGEF1, AQP8, CD200, SEMA7A, METTL2A, HAPLN4, DCPS, IL1RAPL1, RASGRP1, CCKAR, MR1, CAPZA1, ASCL1, GAB2, LRRK2, FBXO25, CLASP1, NABP2, LCP2, FKBP1A, LRP5, SNAP25, CBL, SNX27, MT-ND6, MTHFD1L, DPP10, RAP2B, NME8, MMP28, IVL, GBP3, TBX6, MMP1, ASPH, ALDH1L2, RAET1L, SCO1, CAMKK1, SH3GL1, ARF1, BACE1, UGT1A3, SPINK6, PCNA, RSPH6A, SPAST, NPHS1, DAPK1, INPP5K, PRKG1, TERF2IP, TIMM17B, NMBR, RAP2A, IL9, SLC39A4, LAMTOR5, LYZL6, NRP1, TSHZ3, REL, ESAM, ITPKA, POLK, DYNC2I2, BTN2A2, TBX5, MRPS34, LGR4, UNC13D, RWDD1, ANXA1, APOB, CR1, ATG7, DUSP16, INS, GTF2H2C_2, PYCARD, HLA-B, PLIN5, MFN2, MYH6, PPP3CB, POLRMT, ATP5PF, NOTCH1, PLAT, CYP4F2, SYT4, ESRRA, KRT8, GATA2, GPR37L1, FTH1, THEM5, PHF8, CCSER2, TBC1D2, PLA1A, GEN1, LYN, RHOD, AQP1, GGT5, HNF4A, KIT, P2RX5, GPR143, ECSCR, ERBB2, CXCR4, CORO1A, EDNRB, NDUFA13, ESR1, SLC4A8, POMGNT2, NSDHL, CUBN, TBC1D32, HLA-A, PDPN, SCNN1B, B3GAT3, GUCA1ANB-GUCA1A, MAPK7, ATP6V0B, IL1A, ITPR1, TP73, ERCC6, BCL2L1, SIRT7, IDH3G, FOXA3, DTL, FCN2, SMAD6, IL1RN, KLC1, P2RX4, CNTFR, BLVRA, NTSR1, CHSY1, ELK1, IGFBP6, AUTS2, DDAH1, PRKCG, F2RL2, WNK1, ATCAY, DDT, SEMA5A, STAP1, OTC, KTI12, CDKN2B, GSC, ATRX, DERL1, GATA4, ZBTB7B, FXYD4, NUP153, CCM2, RGS4, POFUT3, KCNMA1, CRYBG2, CPLX1, CEP43, TLR4, CXCL17, EDEM1, ST3GAL3, TRPC4, CYRIB, FZD4, PTAFR, FBXO22, KCNQ2, ARMS2, LAMB2, CFAP206, ARC, JCAD, LRP1, AMN1, YTHDF2, HMGB1, AP3B2, RPS6KB1, SIRT1, VGF, ASIC2, DIXDC1, FNDC5, TPRG1L, SCUBE1, CREBBP, HASPIN, CDK5RAP3, CDKL3, IFT52, PTPN1, TGFA, KDM4A, SLC7A2, KDM4D, SOX2, LRFN4, NSFL1C, NR1H3, RAD50, MYRIP, MYORG, USP30, CLASP2, HTRA3, KCNH1, RACGAP1, MFAP2, PPP1R3G, PCK1, CPLX3, SPTBN1, MYO5A, MRPL52, MPO, PPP2R5A, BPTF, BMP7, USP17L24, GPM6A, SAR1B, APP, CXCL11, ASAP2, KLK13, BLOC1S3, GALNT1, GCH1, DAZ3, TICRR, TMC8, AGXT2, LRRC52, FXR1, ARHGEF2, CACNA2D2, COL4A1, APOBEC3G, NPPB, STK40, IGSF8, DEFB130B, SMARCB1, MAPK1, HNRNPA3, F2RL1, PTEN, STMN2, FABP3, CHFR, EVPL, RBPJ, BID, SKIC8, TEX12, DEFA1, GPRC5B, NDUFA11, SPARC, NDUFB7, ATG101, HORMAD1, EIF4G1, BICRA, IGBP1, CCN3, DKK3, RANGRF, USP13, ECE1, PARD3, CLEC14A, CYTH3, EEF1D, FRRS1L, SALL4, CHRNB2, FEN1, MYOCD, GRIN2A, GCLC, NOD1, MACROH2A2, COL1A2, CHRNA4, ZDHHC12, PAFAH1B1, ZP3, NBL1, PRKAA2, AGTR1, LRRC7, TXN, ETS1, APOL2, UBXN8, SOD1, BCL6, BCDIN3D, MLH3, EMG1, SCN11A, NECTIN3, APOBEC1, FGG, FES, CDK11B, MRPL53, CCDC22, IL12B, AQP9, FOXQ1, RORC, CALR, EIF5AL1, MRPS28, WNK3, BDKRB1, SOCS3, GBP5, UPRT, CTNNA2, CRIPTO, SLC22A1, ZFAND2B, ARHGAP18, SLC15A2, PLTP, FAM107A, FOXO1, ETFRF1, CEBPB, CCL2, NRTN, CATSPER1, RAD21, FABP2, CRAT, MEFV, BACH2, PIGA, PLD1, C6orf52, PLA2G5, APOA5, MMP20, CYFIP1, EPHA1, MAPK14, UCN, SLAMF6, SYT15, PANK2, MZT1, SSU72, TOE1, CCL1, VAV3, SYT1, ITGAV, CDK7, F8, BAX, NOTCH2NLA, USP50, SLC1A1, MADCAM1, GATA3, MLLT6, SLC35D3, GPRC6A, SEC24B, KIF25, ASCL3, MAP2K7, HHEX, FRS2, OPN3, CD36, DNLZ, BASP1, GH1, INTS3, CDC27, CORO1B, PGLYRP1, FSTL1, CLCNKB, CLIP3, ATP6V0E1, SF3B5, STXBP3, GDNF, ATG9B, NONO, SCN10A, TNFAIP3, TBCD, ST3GAL1, CDC20, BAIAP2L1, FIRRM, GRK7, ME2, RNF34, UNC5C, AQP2, KCNA2, CD81, SLC2A4, FGF1, PREX1, CHMP6, DDX46, SHANK3, TBC1D24, PRNP, NDEL1, DTNBP1, SETDB1, NCKAP1L, CAMP, MRPS12, CBY1, HAUS7, RAB20, CPB2, CEP72, ARRDC1, ATP5MC2, ERCC6L, FOXL2, KLRC4, ECHDC3, ARSH, DMRTA1, DNAAF11, ARHGEF26, RINT1, APOE, SEMA6A, ZYX, ARHGAP11A, YWHAE, LEAP2, IL15, RFK, LOC102724560, PDLIM5, MTARC1, NAT14, CAT, CCR1, SETD3, STARD13, ATG4D, LIPI, TRIB3, CD34, DBI, GPR65, CLEC3B, RPA1, PTPRD, KCNH6, CPEB4, GAL3ST3, TK2, RAB12, ATP5IF1, TGFB2, P3H4, ALOX5AP, RBM15, CCNF, SMTNL1, CNOT1, CNKSR3, WRAP53, DNAH5, GSTO1, POPDC1, GSPT1, MAPK3, SLC6A9, STIM2, DOCK5, IFNGR2, IFT22, FADS3, NDRG4, HDHD2, LUC7L3, THOC2, ANO6, CD2, RETN, CR1L, SLC34A1, BAD, MKS1, GSK3B, HAUS8, TMED2, VPS28, EPHA4, RBP3, PTPRE, GSK3A, CD4, TNFSF13, ATP2B2, DEFB114, LGALS3, LDHC, B9D1, OSBPL2, CHMP5, RAC2, ANTXR1, PTPRO, DHX58, SLC25A13, HDAC2, COL18A1, MMP16, BBS5, OAZ2, BARHL1, BDNF, CDK13, ASMT, ARPC5, RAN, GSTP1, LIPC, FOLR1, MFSD2A, HSD3B2, ATP4A, TRPV1, GLI3

Column: peerj-13-20467-s006.xlsx-c5_go_v2023_2_Hs_symbols-Unnamed_79
Genes (1763): C4A, CDK5RAP1, UNG, ITGB1, RANBP2, MRGBP, RCHY1, KCNK15, ARNT, C1QL2, DUSP10, BRCA2, ERP27, NDUFB9, PARP3, SORT1, CD55, SMARCA4, STK39, HTR5A, ESRRB, TRAPPC6B, LEFTY1, SAMHD1, LHX1, EIF5B, CACNA1S, CDC25C, BAG3, EXO5, DVL2, NSMF, INSIG1, MAGI3, CX3CL1, FOXP1, AQP3, NALCN, VPS37C, CD44, DPY19L3, KLK14, CHD4, KCNQ3, FOS, ARF1, MMRN2, DDX5, NRP2, EPHA7, CDKN2B, CLEC16A, SULT2B1, ASPSCR1, PHF10, RAD51, ITSN2, FGF2, ATL2, SAP30L, SATL1, METTL18, MPEG1, MEIS2, ALAD, BRI3, PCK2, CCDC28B, OGT, FCGR2B, DGKB, BMP6, SBNO2, CEP89, MGME1, TLE6, SUPT3H, PIK3CG, SLC6A4, GALNT13, NLRC5, C1QBP, APOBEC3A, MAPK8IP1, CHRDL1, PLD2, METTL2B, CEP19, CEMIP, RNF213, NUP155, ALDOB, PODXL, S100A9, FGF10, EXOSC8, BRD7, SLC46A1, APOC2, CYP51A1, KAT8, IFNA2, EZR, TGIF2, DAGLB, FZD5, SGPP1, NOTCH1, DDX21, NAA10, SHH, RAB5C, SCN1A, CHRM4, CACNA2D4, FADD, CYSLTR1, CTSW, ILKAP, SERPINB12, TGFBR3, FCHSD1, SETDB2, GINS2, UBE3C, SPRED1, DLX1, DRD3, TKTL1, CILP, PRKN, OPN5, ARID2, STX3, TRADD, DLGAP5, CLN3, NKX6-1, TSNARE1, ITGA2, KRT19, FASTKD5, GGT6, IGF1R, OSR2, ZFYVE27, MYL3, BCL2L12, AQP1, IL10, FRMPD2, DAG1, IKBKB, TYRP1, HSPD1, BAP1, MTA2, USP8, SPN, PXYLP1, TWIST1, RORA, GOLGA7B, ZDHHC13, CARD9, ARHGAP35, MAP3K7, PIGU, ARF6, RBM46, SUN2, MSH3, CAT, LAMA2, SLC24A4, PGLYRP2, CASC3, EPHA2, SQSTM1, USP22, SUPV3L1, DYRK1A, USP33, IFNG, JSRP1, PAX6, GATA5, TENM1, RPTOR, RANGAP1, INPPL1, C1QL3, LAPTM5, CYP24A1, DIPK2A, USP17L3, TMEM119, MEIG1, AK1, CCN2, CLDN1, CARMIL1, KCNC3, FBN1, CRYBB3, ILK, USP45, TRMT1L, FAM111A, IL4, TTC39B, NSL1, EXD1, SLC1A6, RAG1, CTNS, PRKD2, TRRAP, F9, CAMK4, ZDHHC2, FBLN5, TGFBR2, CHST2, GCDH, CLEC5A, CLP1, NOX1, EOMES, TBC1D22A, ARL11, GRIN2A, DCTN5, PTP4A3, S1PR1, CCM2L, CPLX2, GTF2H2, SLC6A2, CLRN1, SYT11, NPC2, HUS1, MAP4K2, TAT, KIF2A, BNIP3L, PPP3CB, ARHGEF15, CCL2, GTPBP10, CD38, VIL1, PIK3CA, CEP250, FERRY3, SREBF2, TRPM4, KIAA0319, SLITRK6, RAD51C, LRRC55, MICB, LHCGR, CCR5, MED27, CALCA, GGPS1, CCBE1, AHSP, GIGYF2, ATG13, TMEM39A, TMEM87A, DST, CHRNA5, TPK1, HLX, POP1, RELB, OTUD4, HAUS8, BARHL2, OR13C5, CRYAB, GNAI2, CTPS1, PARP1, OASL, TRDN, NDUFA2, NR1H2, CCT3, DAB2, AREG, FSHB, PTPN1, GPC3, INHA, TGFB1, IL12A, PFKFB1, LITAF, ANXA1, MTMR8, YTHDC2, CCDC57, NAGA, DOCK7, IFIT5, KCNA5, RASGRP1, CSNK2B, MYH9, ARHGEF16, CSNK2A1, ATP5PO, PITX2, PLA2G2D, CELSR1, USH2A, TXNDC17, SLC23A1, CXCL2, ROCK2, CHST13, CCL21, KIF25, CD247, GDF2, CYLD, DPP6, PCBP4, TP73, TLR9, IL2RA, FANCI, LATS2, GNS, HRH4, IL33R, TRAF3IP2, SLC7A3, GSTM2, HOPX, SDS, TIGAR, EIF2S1, MKKS, ACSS2, USP17L17, PRICKLE1, ATF7, FZD1, MATN1, MOBP, FFAR1, POMC, MTMR4, FOXO3, SAXO1, SLC6A1, DOCK4, LIPE, CAV2, ANGPTL3, SERPINF2, EDNRB, EXOC7, GPR35, TBC1D21, MAP1A, EEF2K, GFER, TRIM58, MAPT, BAHD1, LHB, LIG4, HSPG2, HSD17B10, MYH2, LETM1, SLC35D2, FLNB, TRAF5, H3C13, SIRT6, RELN, APAF1, SOSTDC1, CCDC22, TEAD2, UFD1, KLRF2, FTH1, LOXL2, MAP6D1, TRIM6, SIX4, CAPRIN2, AK3, TRPV1, ARPC4, CHMP4A, ANLN, KRT76, VILL, RAB27A, CTNNB1, PRG3, EMC10, APOB, MAPK1, PAN3, MAP2K7, TP53, BCAP31, SLC4A9, CDK5RAP2, DVL1, DIAPH1, PSRC1, ATP5F1C, GSN, IP6K1, RUNX2, PPARG, CD209, PRKCE, MAFF, BMP7, CYP1B1, TMEM38A, TARDBP, CRHR2, KCNT2, S100P, INSR, CCNG1, CASP8AP2, TLN1, NUDT5, MGARP, FOXG1, KAT2B, SOX10, DOCK8, COL14A1, IDH1, MYOF, SF3A3, VEGFC, PRKCH, UROS, MYF5, CITED2, CDK5RAP3, LRP2, CHMP4B, CTDSPL, ENPP6, NR1H3, OR10R2, SOX1, PDPK1, HTR2A, FUT1, THBS2, DYNC2H1, HAT1, CPT1A, ATF6, MMP17, PNPLA2, GPC1, STAT1, GSK3B, FGF7, F2RL2, PYCARD, NDUFA12, CDH1, NLRP3, DBT, ANXA11, EDEM2, RIOK3, HOOK1, USP14, CXCR6, NADK, HNRNPC, ARHGAP28, OVOL2, NIPBL, BST2, SLX1B, FKBP1B, ORAI3, AR, SPP1, CNTN6, PIK3R2, CD3E, INPP5K, CHN2, RBPJ, ZFHX2, PLAU, BMI1, CCL3, HYAL2, XRCC5, PDP1, EPAS1, CXCL13, SH2B3, CABP1, CDK11B, RNMT, CALN1, PAK1, SLC25A15, APBB2, MCEE, ANXA2, CHUK, PTPRS, TGFB3, CH25H, CD47, RRN3, EIF4G2, CDK9, KCNMB4, APOA5, SNRPG, CYRIB, HPCA, RAB43, CEACAM1, MAEA, APP, NKX2-5, CTTN, QTRT1, SOX7, DSCC1, BLOC1S3, NEUROD1, PAXIP1, KCNJ6, FREY1, MCTS1, CA5B, PAH, PLA2G10, FRZB, CPLX3, LRIT3, HSPA1A, SH3GL2, TOP2A, MORN4, AQP11, KMT5A, CAPZA2, GPM6A, APOO, GCNT7, BACC1, SLC38A2, OR5M9, CLTB, SNRPC, PTCRA, PLA2G3, FRMD8, DMD, CBLB, HDAC3, GPAT4, CCR6, DKK1, SHOX2, JPH4, SDC4, FGF13, HSBP1, DLG5, GPRIN1, PTN, FBXO27, BTNL2, JAML, HSP90AA1, PYM1, SOX9, FCN3, GCK, CBR1, TLR6, DLG1, IL13, KIFC3, FBP1, TLR4, COLEC11, JAM3, ALOX15B, OTOF, TIRAP, HAUS2, STAU1, PIGA, ARHGEF40, SHPK, MICAL1, CBR4, FSTL3, NOG, CYP7B1, RNASE8, ID4, NEDD4, BCAR3, RD3, CDC14A, HHIP, AVPR1B, MAP3K20, COX10, SLC17A3, MRPL54, IL15RA, ARSI, PANK2, GDPD2, TULP1, ROCK1, FPR2, PPP4R2, GRB2, CLCN7, BBS12, NDUFS7, RIPOR2, NDUFAF2, SLC16A7, SLC7A1, RAB7B, GCLM, ZC3H12A, ATF2, HNF1B, DUOX2, MIF, RAC1, DCAF5, RACGAP1, ALOXE3, XRCC6, CDKL5, SCNN1A, DNAH6, CROCC, NSMCE4A, MCCC2, NKX6-2, ARHGEF5, H3Y2, H2AX, RYR2, ATP6V0E2, SEMA4A, MYO15A, RIPK3, DDX55, AKR1C3, BIRC3, LTK, LAPTM4B, CNOT7, CRKL, LRRK2, ARHGAP17, GSK3A, PRDX2, TOPBP1, MEAK7, OAZ3, GBA1, GCKR, DGKZ, SPPL2C, YIF1B, IFNL1, TNF, NTSR1, RETN, SMAD6, PAX2, PLPP3, PODXL2, H6PD, RHOA, SMARCD3, ATP7A, AP3D1, PPP1R10, RAMP3, NUDT19, EVL, APOBEC2, HIP1R, CD40LG, SLC39A5, IL23R, PDE4D, SCN1B, TMED1, PXDN, MICALL2, CTNNA2, IDO1, KASH5, ICAM1, CRTC3, DVL3, DNAJC10, CLIC2, CSF2RA, MAP2K3, CHRM1, SSU72L1, CPS1, PDGFB, CCR4, LAMA5, CYFIP2, OSBPL5, MMP21, NDFIP2, MTARC2, CLSTN1, SLC28A2, CNOT2, HAMP, IL17RA, FSHR, MAG, CBFA2T3, COPS9, CREB1, CADPS, SIX2, RAPGEF2, BCL6, FBXO28, JAG1, PTGES3, INS, ASPNAT, CACNB4, AQP4, TRERF1, ERC2, APLNR, MCTP2, NCOA4, ZFP36, NTRK2, CD19, PLD4, ARHGAP11B, NDUFB2, ATP5F1D, CEP76, BIRC5, AP3B2, OSR1, AOX1, PINK1, BRSK1, HAVCR1, MRPS14, IK, XDH, PTPRF, ADTRP, SMAD7, DRD1, FABP4, ETV2, ARAP2, CCT2, TMSB4X, CLIC1, DMAC2L, JUN, GNA12, NRDE2, RHOB, SELENOP, DERL2, EMD, ATP5MGL, KIF18A, TDRD7, SF1, PPIF, BMPR2, DMRTA2, NDRG2, GALE, CSF3, ATP6V0C, SEC23B, IMPDH2, CHP1, LPIN3, DUSP19, CYBA, UCKL1, NLRP2B, TIMM10, LILRA2, CAV1, GRIP2, GLG1, RPL12, ASNS, HAS2, EDNRA, PTK2, SFRP2, NDC80, PLOD2, KCNK6, CDK8, NRXN1, GNAQ, ZCWPW1, SDHAF1, EP400, WNT2, SAMD4B, TOMM70, PF4V1, DAZ1, SLC6A15, GOLGA8G, CRY1, SRA1, IL36RN, CUX1, CDC42EP5, SMARCAD1, CD274, CROT, ATXN2, TRPV4, EZH2, CNTF, ATP6V0A2, KCNA7, BCL6B, CARD16, CHST4, CARM1, STAC, BMP10, FBXL17, PRAP1, APOE, GHRL, RGPD1, ASH1L, SLC43A2, CGA, PDGFRB, MEIOSIN, KCNB1, KANK1, MYCBP2, FADS6, SESN1, ANKIB1, MEAF6, CPT1C, VAMP2, CEBPG, PLCD1, CCND3, TRAF6, SIRT2, RHPN1, BARD1, MYOZ1, PDGFRA, NCOA6, FSAF1, CUL4A, NLRC3, NANOGP8, ASIC1, TNFSF13B, SYN1, JUP, WNT10B, HLA-DRB1, SLC26A2, SLC6A7, RBM47, DIS3L, MYO7A, MYF6, CD2AP, CARMIL2, EFHD1, PLAUR, PDLIM7, YARS2, CRYBG3, BLMH, CADM4, SIPA1L1, CAMKK2, CRIPT, POLE3, HAP1, BBS7, FMN1, BTN2A2, GNL3L, SYT5, PPP1R2B, PSEN1, ARB2A, COL8A1, PCOLCE, AKR1B1, CAMK2N1, MAP2K5, DDX1, LMNA, INPP5E, SYK, SETD3, TIMM21, PPBP, TRIM71, MFAP5, CHMP7, TUBG2, EN1, MAPK10, STAT6, GPD1, CHPF, IL1R1, NGFR, LRIG2, CCND1, FAT1, TBXA2R, CDK20, ATP10B, MARK2, UCHL1, NAA16, MET, RABL3, FHL2, KRTAP4-16, RAB40C, ENDOG, IRS2, HSD17B2, ASIC3, ATP1A4, MSX1, SLC22A2, GDF11, MAGOH, DBNL, FEZF2, HSF1, MGST1, NUPR1, SSTR2, ASTN2, ATP6V1D, CAMLG, DARS1, MEF2A, BDNF, MRPS30, PSME2, FABP5, CST3, PTK2B, SLC1A1, SEC61B, STAR, CYP4F3, ACSM2A, FMN2, CATSPER3, CRB2, SLC12A4, FOXO1, ESAM, GNAI3, SNX6, FERMT1, GFM2, UBAP1, FZD3, ARHGEF9, UBAP2L, SLAMF1, ZNF365, AGTPBP1, CSF3R, CENPW, DEFA1, PDHX, TRAF2, HFE, CABCOCO1, KDM5D, BECN1, ANO7, BARX2, TNIK, LBP, KIT, YES1, MCOLN1, SPINK7, LRP4, CR1L, DESI1, ECHS1, NTF3, SGMS2, EPHA1, APOA1, LGMN, SEMA6B, HEXB, FCER1G, STK4, HDAC6, TRMT2B, ZNF207, NSUN2, DACH2, CLASP2, ARPC5L, PNPT1, CASP8, TIA1, MSH2, ANXA13, PAK3, EIF3D, IL12B, IL15, BAG6, BCORL1, SFRP1, HSPA1B, ENKUR, ATG12, HMGCR, MDFIC, SLC39A8, NCK2, IL9R, SLC35C1, PPARA, SETD2, PCNA, NMUR1, PRDM14, RNF34, PAQR3, PLK1, NFKB1, MTA1, GEN1, NDUFC1, SIRT3, PTGDR, NDEL1, NMI, FBXW11, KIFAP3, SLC30A3, P2RX5, PRKCI, DHRS9, NSMCE2, MAPRE1, OVOL1, LMBR1L, FDXR, DHPS, MRRF, STK10, EPYC, BPY2C, RAB34, RAB13, LRFN5, TNFAIP3, SLC22A13, CORO6, CCL11, PYROXD1, SCN5A, ARRDC3, CERS1, PRCP, SLC22A6, CHSY3, C8orf88, GABARAP, ELAVL2, IREB2, B3GNT2, PIGK, EGF, PDE8B, RAPGEF3, FAM107A, AXIN2, SLC19A1, ZBTB18, FNIP1, EBP, ATP2A1, PTPRJ, FBXW8, NLE1, ARHGEF2, GSTA1, PDLIM5, CHAC1, FOXS1, HRH2, MYL2, SPRY3, BICRAL, BMP4, SPTBN1, CCDC125, PDSS2, WNT4, GTPBP3, BAD, TTC23, IL1B, CCN6, ITPR3, KRI1, HMOX1, EDN1, METTL4, NNT, P2RY4, CACNA2D3, CBX2, ALDH3A2, SPTBN2, PRKD1, HIPK1, KDM5B, C2, APOH, NLK, TBXT, APOBEC3H, DCAF13, LARP6, PLA2G4B, GHITM, CCL14, ATL1, CATSPER2, NXT2, CTDSPL2, DDX17, CMKLR1, EXPH5, P2RX1, NUP58, CD84, OR10H5, MT3, CCL5, HGSNAT, CYP7A1, CPEB4, OPN4, PPP2R5D, IL33, ZC3H3, GTF2H3, OAS3, GRM6, PIM2, DEFA1B, PPARD, PRKAR1B, GPX1, PLEK, FAM9A, PIK3C2G, IDS, ELAVL4, AP2S1, RPA2, IFT25, ATP5MC3, CFAP73, CXCL6, GRB7, S100A10, HDAC1, RGS8, TRIM21, BMPER, STK24, CRYGS, DNAAF1, FRMD4A, HTT, GPR27, HSPA8, RSPH9, AVPR2, PIRT, COL7A1, KCNN1, JAK2, DCANP1, RPL26L1, GRHL3, UGP2, KCNH5, CYBRD1, SYT3, ARC, NFKBIA, CYP2W1, P2RX7, ATP8A1, FABP1, KYNU, BAG2, S100G, CDCA2, CD5, BGLAP, BTNL9, RNF111, PIAS3, EIF4G1, CD300LF, FES, MID1IP1, NDUFS8, P2RY6, CLASP1, MFF, LDLRAP1, IFT80, PIAS1, ATP6V1E1, NFKBIZ, ITGAM, DEGS1, ANAPC7, TFRC, RPP25L, SPI1, PPP2R5E, CXCL12, KANK2, SEC22C, OXTR, SLC39A12, SMYD1, IFNGR1, VAMP3, IFNB1, RRP1B, CASP4, OAS1, MSN, KLF4, ST3GAL4, B4GALT1, GSS, CSNK1A1, TMEM98, KCNE2, PROK2, GIP, DEFB131A, CGGBP1, TEX14, EGFR, EXOSC10, PROX1, SETD4, STIMATE, XPO1, BLOC1S4, GLYATL1B, CEBPD, NECTIN3, MACROD1, GUK1, SCYL3, AMZ1, CLDN3, MDK, BBX, ZIC3, NPS, KAT5, ZP3, BTN3A3, LILRB4, MARCO, LGALS9, THBS1, HNRNPR, CDHR1, IL18, LSM2, GRHL2, DOCK5, DEFB103B, CHD1L, CXCL11, RBX1, HTR2B, AURKAIP1, PTPN2, INAVA, SRC, GLRA1, SCT, ARL8B, RBP4, CD6, GAB2, SMARCC1, TMED2, CPNE4, CALB1, ARID1A, IL1A, SLC8A2, KHK, SZT2, CYP11A1, FH, WT1, ZFPM1, EFNA1, RPS6KB1, SUCLG1, TIPARP, MTNR1B, RABEPK, LBR, CFTR, NEDD9, TANC1, CPD, OTUD3, SYNE4, IGBP1, DNAJB11, RGCC, NCAPD3, CD27, NOD2, DBF4, CACNG4, LILRB1, EXOC6, NR4A1, LGALS4, HINFP, MAP1B, POFUT4, CIB1, FYN, GATA1, FOXN4, OPN3, DCLK1, SAV1, GAPDHS, BNIP3, FBXL18, STXBP2, DDX3X, ATP1B1, NVL, FBXL2, FEN1, COL4A2, P2RY1, CENPI, SSU72L3, DNAAF10, CWF19L1, FZD9, CHRNB2, DYNLRB1, RPL22L1, BCHE, DLX2, DRD2, KCNA3, DOP1A, SYT17, BAIAP2L2, GPR31, TM7SF3, GBP4, SEMA4C, DYNC2LI1, FLNA, BORCS8, SV2A, G6PD, GPR137, LAGE3, KIF26B, TPR, GHSR, CLDN8, APOA4, IFITM5, ATP11A, RAP1A, MUC1, GOLPH3L, UCN, DDI2, PPM1A, KRT80, TRPC5, CCDC88A, OPN1MW, MADD, HDAC4, CREBZF, PCID2, CADM1, DAZ4, HLA-G, RET, NAT10, CACNG2, SSTR5, WNK1, PICALM, CDC42, ATAD5, TBCD, CREB3L1, AMIGO2, FGFR2, IL2, ITGAV, FCGR1A, RECQL4, ETS1, RASSF2, C5AR1, MAP2K6, GBX2, CACNA1G, PLAAT2, SGF29, IMPACT, LARGE1, DNAJC19, CALR, UCHL5, FFAR4, GNG3, KMT2D, PDK4, CR2, MED1, BOD1L1, LIPA, CHST12, RRP7A, TREX1, F2, BCL2L11, AURKA, THOC3, VAPA, CYTH4, OR1C1, CCNK, CDC45, CLDN9, SLC35E3, SNTA1, DDIAS, TMBIM1, MLST8, ATP5MG, TAF1, CFAP91, DGUOK, LPAR1, BCCIP, CDK1, TMEM129, SYT9, CLTC, RBSN, NSF, PPP4R3B, DLL1, TOR1A, ATG5, UIMC1, LGALS1, RGS4, APC, KEL, MCU, DEFB124, PAIP2, AXIN1, HMX1, CASP2, HLA-B, ATP6V1C2, KANK3, USP36, SLC30A7, GAP43, RNF112, PRICKLE2, POMK, BAX, MTHFD2, FABP9, NPR1, PIM1, STK11, DHRSX, PKMYT1, ATP2B3, VCPKMT, HAO2, RESF1, NPHS2, IFT140, PAWR, GPR137B, IQGAP1, PNP, CASP7, CD96, CSNK1G1, C4BPA, PARP11, MTOR, TIPIN, EIF4A3, CALM1, POLL, LOC102724159, CR1, COL20A1, FOSL2, SEMA3B, SCIN, GH1, CAMK2B, KIF7, SLC15A3, HLA-C, CCR7, HOXD13, PATE4, LGALS3, NDUFB8, PIGB, CC2D2A, AVIL, CD74, ITGB1BP1, F2RL1, GPR68, IGF1, CHMP6, NDN, MAEL, RB1, ACSL3, SLC23A3, MOSPD2, AICDA, CACYBP, CRADD, TRIAP1, CAPNS2, TMBIM4, ZPBP2, TAF7, ING2, UGT1A4, SLC10A5, CFAP221, HRNR, P2RX4, TNFRSF10A, IFNA8, IHH, ITGA4, VPS37A, WNK4, COG2, EFTUD2, SCFD1, ARRB1, NOP58, SEMA4B, GRIK1, CDK12, ATP4B, PIGS, STON2, SLC32A1, CHMP1A, BMAL1, MAFB, HSD17B6, DHX9, VPS39, RGS7, LRG1, BORCS8-MEF2B, SPRR3, MCRS1, INPP5D, PANX1, KCNH7, GJB6, CASP9, LIMS1, SCO2, MRPS35, OTULIN, CDH2, ITGA1, COL1A1, IL23A, NELFE, RNF125, NAE1, PENK, ASAP3, BBS4, EEF1B2, CEP162, LGR4, SP140, IL22, IL20RB, ITGA3, COL3A1, AZU1, GNG12, UPB1, ASGR1, GARIN1A, SCAI, BAK1, SYCP1, TNC, LYN, SLC12A1, MECP2, STRA8, SLC9A1, ARL2, SBDS, FEZ2, XIRP2, GPC4, H3C11, NOTCH2NLB, LIPK, ACSM6, MAP1LC3B2, CHRNA7, HOMER1, S100A7, SLC7A11, NRP1, OGG1, FXYD1, BMP2, ANKFY1, RAF1, EIF2S3, MMP2, ID1, EPHB2, NPHP4, PDE2A, GBA2, MRPL53, CREB3, KDM2B, DTNBP1, VEGFA, DDIT4, TRIM45, LIF, MICA, CYP19A1, PKDCC, ITGB2, CAB39, CRACD, TCF7L2, P2RY12, AQP9, EPS15L1, KLRC4-KLRK1, PPARGC1A, SIN3A, RDX, HDAC11, AUP1, EXOC4, POU4F2, CNN3, GRIN3B, EIF4E2, RGN
